Source: Rummagene, which extracts columns of genes from supplementary tables. Genes are given as human symbols even where the study used another organism, and not in the table's order.

Genes (20): TET1, SFTPB, SCN1A, FGA, MAML2, FXYD6, FGB, BCO1, FXYD2, TGFB3, FGG, ALDH3B2, CRLF1, MAP2K6, FXYD6-FXYD2, B3GNT7, FN1, GPR68, CP, ST6GALNAC3
Column: 13104_2024_Article_7050.nxml-Table_1-Upregulated_genes_in_LNCaP_cell_lines_as_compared_to_DU145_cell_lines; 13104_2024_7050_MOESM1_ESM.docx-0-Symbols

Genes (20): HSPA6, CHST8, NGFR, CHST1, TMEM158, TBX2, IL24, NEURL3, KCNMA1, HMGA2, CCNA1, FOXS1, HIGD2B, DUSP15, COX6B2, U2AF1, MIOX, HES7, PLPP4, PIK3CG
Column: 13104_2024_Article_7050.nxml-Table_1-Unnamed_3; 13104_2024_7050_MOESM1_ESM.docx-0-Symbols_1

Paper: PMC11689513
